Paper: PMC3973233
Source: Rummagene, which extracts columns of genes from supplementary tables. Genes are given as human symbols even where the study used another organism, and not in the table's order.

Column: cddis201443x11.doc-0-Unnamed_0
Caption: Click here for additional data file
Genes (69): ACVR1B AKT1 AKT2 ALK AURKA AURKB AXL BMPR2 BRAF BTK CDK16 CDK2 CDK3 CDK9 CHUK COQ8A CSF1R CSNK1D DCLK1 DYRK1B EGFR EPHA2 ERBB2 ERBB4 FGFR2 FGFR3 FLT3 GSK3B IGF1R IKBKB INSR KDR KIT MAP2K1 MAP2K2 MAP3K4 MAP3K9 MAPKAPK2 MARK3 MET MKNK1 MKNK2 NTRK1 PAK1 PAK2 PAK4 PDGFRA PDGFRB PDPK1 PIK3C2B PIK3CA PIK3CG PIM1 PIM2 PIM3 PLK1 PLK4 PTK2 RAF1 RIOK2 SRC SRPK3 STK11 STK32C TEK TGFBR1 TSSK1B ULK2 ZAP70
